Gene lists read by software from the paper's tables and supplementary files (Rummagene). Names were converted to human gene symbols, whatever the organism studied; row order is not kept.

Genes (1332): AADAC AAGAB ABCA4 ABCD4 ABRAXAS1 ACAD9 ACBD3 ACIN1 ACR ACSF3 ACTL6A ACTR10 ACTR3 ACTR6 ADCY1 ADCY6 ADD3 ADGRA3 AGAP3 AGAP5 AGAP9 AGBL2 AGER AGGF1 AGO1 AK6 AKAP8 AKT2 ALOX5AP AMIGO2 ANGPT1 ANKFY1 ANKHD1 ANKLE2 ANKRD16 ANKZF1 ANO1 ANO4 ANP32E ANXA1 ANXA2 AP3S1 AP5S1 APBA1 APOO ARAF ARF4 ARFIP1 ARHGAP21 ARHGAP32 ARHGAP35 ARHGEF10L ARHGEF40 ARIH2 ARL14EP ARL4A ARL6IP5 ARMCX5 ARPC2 ARPC3 ASCC2 ASF1A ASNSD1 ASPN ASXL3 ATAD1 ATAT1 ATG2B ATG4C ATP5F1C ATP5F1E ATP5MJ ATP5MK ATP5PD ATP5PO ATP6V0B ATP6V0E1 ATP6V1D ATP6V1E1 ATP6V1G1 ATRAID ATRIP ATXN2 ATXN3 ATXN7L2 AUTS2 AVPR1A B3GALNT1 B3GNT5 BACE1 BBS12 BBS7 BCAS3 BCL2A1 BCR BDNF BEX1 BEX2 BHLHE22 BLOC1S2 BLVRA BLZF1 BMP5 BMPR1A BNIP1 BNIP3L BOLA3 BRD4 BRINP1 BRIX1 BRK1 BRPF3 BSN BSPRY BST1 BTBD1 BTBD10 BTNL8 BUB3 C10orf62 C11orf16 C11orf42 C11orf58 C12orf57 C14orf119 C14orf132 C16orf96 C1GALT1C1 C1RL C1orf210 C1orf50 C1orf54 C2orf76 C3orf38 C3orf49 C7 C9orf57 CABCOCO1 CABLES1 CABLES2 CACNB2 CALCB CALCRL CALHM5 CALM2 CALU CAMKK2 CAPG CAPN3 CAPN5 CAPNS2 CAPZA1 CAPZA2 CARD16 CARMIL3 CASP1 CASP3 CASP4 CCDC146 CCDC170 CCDC186 CCDC196 CCDC70 CCDC73 CCDC85A CCDC93 CCL19 CCL21 CCNC CCNT1 CCNYL1 CCR2 CCR6 CCT2 CCT6A CCT8 CD48 CD52 CD58 CD59 CD69 CD79B CDAN1 CDC25B CDC40 CDC42SE2 CDH23 CDHR3 CDK1 CDK13 CDKN2A CDKN2B CDX1 CEP104 CEP15 CES4A CETN2 CETN3 CFAP97 CFDP1 CGRRF1 CHAMP1 CHCHD7 CHD8 CHIC2 CHMP3 CHMP5 CHN2 CHRM5 CIB2 CLASP1 CLEC11A CLEC16A CLEC2B CLEC9A CLIC1 CLIC2 CLK3 CMTR2 CMYA5 CNOT1 CNOT4 CNPY4 COBL COG1 COG6 COG7 COIL COLEC11 COMMD2 COMMD3 COMMD6 COMMD8 COPB1 COPB2 COPS2 COPS4 COPS8 COPS9 COQ10B COQ8A COX6C COX7A1 COX7A2 COX7B COX7C COXFA4 CPN2 CPNE1 CPNE6 CPSF4 CPSF7 CRBN CREBZF CRKL CRNKL1 CRYZ CSE1L CSRP2 CST5 CTDSP2 CTNNA3 CTSG CTSK CUX2 CWC22 CYCS CYP2C19 CYP3A43 CYP4A11 CYSLTR1 CYSTM1 DAD1 DAGLB DBF4 DCAF1 DCAF13 DCAF4L1 DCAF5 DCN DCPH1 DCTN1 DCTN6 DCX DDX31 DDX42 DDX50 DDX59 DEDD DEFB1 DESI2 DGCR8 DHX35 DHX38 DHX40 DIAPH1 DICER1 DIXDC1 DLG2 DLGAP5 DMD DNAH1 DNAI4 DNAJB14 DNAJB4 DNAJC10 DNAJC11 DNHD1 DNTTIP2 DOCK5 DPF3 DPM1 DPPA4 DRAM2 DRC9 DYNC1I2 DYNC2LI1 DYNLT1 DYNLT3 DYRK4 EAPP ECHDC2 EDA2R EEF1A1 EEF1E1 EEF2K EEFSEC EFCAB7 EFCAB8 EFHD1 EGFLAM EHMT1 EIF3E EIF4A2 EIF4E EIF4G1 EIF5A2 ELMO1 ELMOD2 EMB EMC2 EMCN EMP1 ENOSF1 EP300 EPCAM EPHA3 EPRS1 ERC1 ERCC5 ERLEC1 ERLN ERVW-1 ESF1 ESR1 EVI2A EVI2B EXOC3 EXOSC1 EYA2 F2RL1 FABP4 FAM120A FAM120C FAM193A FAM20A FAM237B FAM241B FAM3B FAM3C FAM47E-STBD1 FAN1 FAP FARP1 FAU FBXO42 FBXO8 FBXW2 FERRY3 FGF7 FGFR1OP2 FITM2 FKBP14 FKBP15 FKBP3 FKBP7 FLRT3 FNIP2 FOXN3 FSTL1 FTO FUNDC1 FYRD1 FZD3 FZD5 FZD6 GABARAPL2 GAL3ST1 GALNT1 GANAB GANC GAPT GAPVD1 GASK1B GBF1 GCA GCN1 GDPD1 GEMIN4 GEMIN5 GIGYF2 GIMAP2 GJA1 GK GLA GLIPR1 GLIPR1L1 GLT8D2 GMFB GMFG GMNN GNG12 GNL2 GNL3 GNL3L GNRHR GOLGA3 GOLGA8B GPBP1 GPC3 GPN1 GPR160 GPR183 GPR34 GPR45 GPR65 GPR75 GPX8 GREB1L GRIN2A GRIPAP1 GSDMB GSKIP GSN GTF2B GTF2E2 GTF2H1 GTF2H5 GTF3C1 GTF3C2 GTF3C4 GYS1 GZMK H2AC11 H2AC15 H2AC4 H2AC6 H2BC10 H2BC4 H2BC8 H3C1 H3C12 H3C13 H4C2 H4C4 H4C5 H4C6 H4C8 H4C9 HAT1 HAUS1 HDAC2 HDDC2 HEATR4 HECTD3 HENMT1 HERC1 HERC2 HEXB HGSNAT HIGD1A HIP1 HIPK2 HLA-DRA HMBOX1 HMGB2 HMGCLL1 HMGN1 HMGN4 HNF4A HNRNPC HNRNPH2 HNRNPLL HNRNPM HOMER1 HOMER2 HOPX HOXD8 HP1BP3 HRNR HSD17B2 HSF2 HSP90AA1 HSPA13 HSPB8 HTR2A HTR2B IER3 IFI27L2 IFNGR1 IFNGR2 IFT43 IFT52 IFT57 IGFBP7 IGFBPL1 IL18 IL20RB INO80 IPO9 IQCH IRGQ ISCU ISG20L2 ITGA7 ITGAV ITGB1 ITGB1BP1 ITGBL1 ITM2A ITSN1 JKAMP KAT2A KAT6A KAT7 KATNA1 KBTBD3 KBTBD8 KCNK5 KCNS3 KDM2A KHSRP KIAA1143 KIF13B KIF17 KIF1B KITLG KLHL28 KLHL7 KLHL9 KLRB1 KRT222 KRT39 KRTCAP2 LACC1 LAMTOR3 LARP1 LARP4B LARP7 LDHB LDLRAD4 LEPROTL1 LETM1 LGALS3 LGI1 LIG3 LILRB3 LIMA1 LIMD1 LIMS2 LINGO4 LMO3 LPAR3 LPAR6 LRIG1 LRRC17 LRRC41 LRRC47 LRRTM2 LSM14B LTA4H LTB LUC7L2 LUM LXN LY96 LYG1 MADD MAML3 MAN2C1 MAP2K3 MAP3K4 MAPK1IP1L MAPKAPK5 MARCHF7 MAVS MBD1 MBD6 MCM3AP MCM7 MCM9 MCTP1 MCU MDFI MDH1 MDN1 ME2 MEAF6 MED14 MED21 MED24 MED7 MEN1 METTL18 METTL22 METTL23 METTL24 METTL25B METTL27 METTL5 METTL9 MICU2 MISP MLXIPL MMEL1 MOB4 MOGAT1 MON1B MON2 MORC2 MORC4 MORF4L2 MOSPD1 MOSPD2 MOXD1 MPZL2 MPZL3 MRFAP1L1 MROH7 MRPL3 MRPL47 MRPL50 MRPS21 MS4A4A MS4A6E MT-ND2 MTAP MTF1 MTHFSD MTMR1 MUC13 MUC20 MUC4 MYBBP1A MYL12A MYL12B MYL6 MYLK MYO16 MYO19 MYT1L MYZAP NAA60 NAALADL1 NACA NAE1 NAP1L1 NAP1L3 NAP1L5 NARS1 NASP NAV2 NBPF20 NBPF26 NBPF8 NBPF9 NCAPD3 NCK1 NCOA2 NCOR1 NDN NDUFA1 NDUFAF4 NDUFB3 NDUFS5 NECAB2 NEK7 NFIA NFIC NFYB NFYC NHLRC4 NID1 NIFK NIPSNAP2 NMB NME1 NME7 NNAT NOL6 NOL9 NOP10 NOS1AP NOTCH2 NPC1L1 NPFF NPIPB11 NPM1 NQO1 NRBP2 NSD1 NSD2 NSMCE2 NSUN2 NT5DC3 NUDT2 NUMB NUP153 NUP188 NUP214 NUP37 NUP98 NUTM2B NXT2 OBI1 ODC1 OLA1 OLFM1 OLR1 ONECUT2 ORMDL2 OSBPL8 OSTM1 OTC OTULIN OTULINL P2RY14 PABPC1L PALM2AKAP2 PAN2 PATL1 PAXIP1 PCDH18 PCDHA10 PCDHAC2 PCIF1 PCNT PCSK1 PCYT1A PDCD10 PDCD11 PDCL PDCL3 PDE1A PDLIM3 PDPK1 PET117 PFAS PFDN1 PFDN4 PFKFB3 PHACTR4 PHAX PHF5A PHYKPL PIGC PIGK PIGO PIGU PIGW PINX1 PITPNM3 PJA2 PLA2G4A PLAAT2 PLAC9 PLEKHF2 PLGRKT PLS1 PLS3 PNPLA7 PNRC2 POC5 POF1B POGLUT1 POGZ POLA1 POLE POLG POLR1A POLR1F POLR2B POLR2D POLR2G POLR2K POLR3A POLR3E POLR3H POMP POMT1 PON2 PORCN PP2D1 PPA1 PPA2 PPFIBP1 PPIC PPIL3 PPP1CB PPP1R10 PPP1R1A PPP1R2 PPP1R3E PPP1R8 PPP2R2D PRB1 PRCC PRICKLE4 PRKACB PRKDC PRNP PRPF19 PRPF3 PRR14 PRR14L PRR15 PRSS48 PRTFDC1 PSD2 PSKH1 PSMD10 PTBP1 PTER PTGES PTN PTPN21 PTPN22 PTPRF PTPRJ PUS7L R3HCC1L RAB11A RAB25 RAB33A RAB3B RAB8B RABL3 RAD17 RAF1 RAN RANBP6 RAP2A RAPGEF2 RARS1 RBIS RBM15 RBM15B RBM25 RBM28 RBM3 RBP7 RBX1 RC3H1 RCN2 RECQL REPS1 RERG RGCC RGS10 RGS12 RGS13 RGS2 RGS4 RHOC RIPK1 RIT1 RMND5B RNASE13 RNASE6 RND3 RNF123 RNF214 RNF216 RNF6 RPL10A RPL11 RPL12 RPL13A RPL14 RPL21 RPL23 RPL23A RPL24 RPL26 RPL27 RPL29 RPL30 RPL31 RPL32 RPL34 RPL35 RPL35A RPL37 RPL39 RPL39L RPL41 RPL5 RPL7 RPL9 RPLP2 RPRD1A RPRD2 RPS10 RPS12 RPS13 RPS14 RPS15A RPS18 RPS19 RPS20 RPS21 RPS23 RPS24 RPS25 RPS27 RPS27A RPS27L RPS29 RPS3A RPS4X RPS4Y1 RPS6 RPS7 RPSA RRM2B RRP12 RRP1B RSL24D1 RSRC2 RTRAF RTTN RWDD1 RYK S100A10 S100A13 S100A14 S100A6 S100P SACM1L SAFB2 SAMSN1 SAP130 SASH1 SBF2 SCAF4 SCAF8 SCAMP1 SCLY SCN8A SCOC SDCBP SDCBP2 SEC11A SEC11C SEC14L1 SEC16B SEC22A SEC22B SEC61A2 SEC61G SELENOF SELENOK SELENOM SELENOS SELENOT SEMA3D SEPTIN2 SEPTIN7 SERPINE1 SERPINE2 SERPINE3 SERPING1 SERPINI1 SESN1 SETBP1 SETD5 SETDB1 SF3A1 SF3B6 SH3BGRL SHF SHISA3 SHROOM2 SIDT2 SIN3A SINHCAF SIRAL1 SKIC3 SLC16A2 SLC18B1 SLC1A4 SLC22A1 SLC22A25 SLC25A24 SLC25A27 SLC26A3 SLC26A5 SLC30A10 SLC30A2 SLC30A9 SLC34A1 SLC35A1 SLC35A5 SLC38A12 SLC39A10 SLC39A6 SLC45A2 SLC66A3 SLC6A1 SLC6A13 SLC8A3 SLC9A8 SLCO1A2 SLFN12 SLIRP SLITRK3 SLPI SMARCA2 SMARCA5 SMARCD1 SMC1A SMG1 SMPD4 SMYD4 SNED1 SNRNP200 SNRPB2 SNRPD2 SNRPE SNX2 SNX6 SOAT2 SOCS5 SPATA31G1 SPDYC SPG7 SPINT2 SPTLC1 SREK1IP1 SRP14 SRPRA SRRM1 SRSF3 SRSF4 SSBP1 SSR2 SSTR1 ST3GAL3 ST8SIA3 STAG2 STAR STARD13 STARD3NL STAT5B STK26 STK38L STMN3 STX1B STX4 STXBP3 SUB1 SUCO SULT1E1 SUPT6H SVIP SYF2 SYPL1 SYT2 TAB1 TAF1D TAF7 TASL TATDN2 TATDN3 TAX1BP1 TBC1D13 TBC1D14 TBC1D8 TBC1D9B TBK1 TBL1X TCEAL1 TCEAL8 TCEAL9 TEAD1 TENM1 TERF2 TES TET3 TEX52 TFDP1 TGFA THAP1 THAP12 THAP2 THOC5 THPO THRB THSD4 THTPA THUMPD1 THY1 TIMELESS TIMM17A TIRAP TJAP1 TLR10 TM2D1 TM4SF18 TM4SF4 TMA7 TMC3 TMEM106C TMEM107 TMEM126B TMEM128 TMEM158 TMEM165 TMEM175 TMEM204 TMEM216 TMEM258 TMEM272 TMEM273 TMEM45A TMEM50B TMEM59 TMEM87A TMEM87B TMEM9B TMPPE TMPRSS11D TMSB10 TMSB4X TMTC3 TNFAIP8 TNFRSF11B TNFRSF12A TNPO1 TNPO3 TNRC6B TOM1L2 TOP3A TPCN2 TPM1 TPP1 TPRG1 TRABD2B TRAM2 TRAPPC2B TRAPPC4 TRAT1 TRIM15 TRIM29 TRIO TRIQK TRMT10C TRMT44 TRNP1 TRO TRPM3 TRPV1 TRRAP TSC1 TSHR TSNAX TSPAN3 TSPAN8 TTC34 TTC6 TTI1 TTLL4 TTPAL TUBA8 TUBGCP3 TUBGCP4 TUSC3 TUT1 TVP23B TWF1 TWSG1 TXN TXNDC12 TXNDC17 TXNDC9 TYK2 UACA UBA3 UBA52 UBAP1L UBC UBE2D4 UBE2E1 UBE2N UBE3B UBE4A UBIAD1 UBQLN2 UBQLN3 UBQLN4 UBR4 UEVLD UGCG UGT2B11 UQCRB UQCRC2 UQCRH UQCRHL UQCRQ USF3 USH2A USP10 USP13 USP16 USP19 USP3 USP31 UTP14A UTP20 VAC14 VAMP5 VAPA VARS2 VBP1 VCAM1 VEGFA VEZT VKORC1L1 VPS26B VPS35 VPS41 VPS50 VPS52 VPS53 VSIG2 VWDE VXN WASHC4 WBP11 WBP4 WDR37 WDR41 WDR55 WDR6 WDR7 WWOX XCL1 XPNPEP1 XPO5 XPO6 XPR1 XYLB YPEL5 YTHDF1 ZBED3 ZBTB33 ZBTB40 ZBTB5 ZBTB6 ZC3H13 ZC3H15 ZCCHC10 ZCCHC17 ZDHHC18 ZFHX4 ZFP14 ZHX3 ZMYM3 ZNF124 ZNF136 ZNF14 ZNF146 ZNF184 ZNF212 ZNF230 ZNF236 ZNF25 ZNF253 ZNF260 ZNF267 ZNF275 ZNF28 ZNF32 ZNF322 ZNF35 ZNF384 ZNF398 ZNF426 ZNF432 ZNF441 ZNF444 ZNF445 ZNF480 ZNF486 ZNF525 ZNF547 ZNF570 ZNF614 ZNF619 ZNF624 ZNF626 ZNF627 ZNF629 ZNF649 ZNF669 ZNF76 ZNF763 ZNF766 ZNF778 ZNF816 ZNF845 ZNF85 ZNF880 ZNF93 ZNG1A ZNHIT3 ZNRF1 ZSCAN22 ZSWIM1 ZUP1 ZXDC ZZEF1
Column: mmc5.xlsx-Sheet_1_-_Supplementary_Table_2-Unnamed_8

Paper: PMC13380720
